Gene lists read by software from the paper's tables and supplementary files (Rummagene). Names were converted to human gene symbols, whatever the organism studied; row order is not kept.

Genes (8): IL17A, IL13, IL2, IL10, IL4, IL5, IL1RN, IL6
Column: nzaa156.nxml--Unnamed_0
Caption: Pearson correlation analysis (P < 0.05, ρ = −0.27), although not after FDR correction (**Table 7**)  Pearson correlations between log-transformed elaidic acid (weight %) and cytokine concentrations in cancer patients1IL-6IFN-γIL-10IL-12p70IL-13IL-1bIL-2IL-4IL-5IL-8TNF-ɑIL-1raIL-17IL-12p40IL-2ra

Paper: PMC7792569
